Paper: PMC11427407
Gene lists read by software from the paper's tables and supplementary files (Rummagene). Names were converted to human gene symbols, whatever the organism studied; row order is not kept.

Column: fnmol-17-1456052.nxml-Table_1-Disease
Genes (12): EZH2, PRMT1, HDAC1, TARDBP, FUS, SUV39H2, C9orf72, HDAC11, EHMT2, EZH1, KDM1A, BANF1
